Paper: PMC9110831
Gene lists read by software from the paper's tables and supplementary files (Rummagene). Names were converted to human gene symbols, whatever the organism studied; row order is not kept.

Column: Table1.XLS-Sheet1-m6A
Caption: Click here for additional data file
Genes (8): ALYREF, NSUN3, NSUN5, NSUN7, TET1, TET2, TET3, TRDMT1
